Gene lists read by software from the paper's tables and supplementary files (Rummagene). Names were converted to human gene symbols, whatever the organism studied; row order is not kept.

Genes (5): DOT1L EZH2 NSD3 SMYD2 SMYD3
Column: 13024_2021_468_MOESM3_ESM.docx-1-PKMT_target
Caption: Bank (NBB), Netherlands Institute for Neuroscience, Amsterdam. Donor characteristics are described in Supplementary Tables **S1**  Additional file 3: Suppl Table S1. Characteristics of human brain samples used for Tau PTM discovery. Suppl. Table S2. PKMT inhibitors and concentrations used in cell culture. Suppl. Table S3. PTM modifications identified on tau protein immunoprecipitated from human entorhinal cortex. Trypsin and AspN digests of tau were analyzed by LC-MS/MS and resulting m/z data was analyzed by MASCOT using 10 ppm mass tolerance for the search. 1amino acid (aa) residue numbering conforms to human 2N4R tau, except for peptide 68-97 (pS113). 2aa residue according to human 1N4R tau. 3K modified lysine, S modified serine, T modified threonine. 4Enzyme used to generate peptides for MS. 5modified site according to human 2N4R tau. me: monomethylation, ac: acetylation, p: phosphorylation, MW: molecular weight in Dalton. Suppl. Table S4. Characteristics of human brain samples used for sarkosyl extraction. Suppl. Table S5. Subcellular localization of PKMTs identified by MS

Genes (20): DOT1L EHMT1 EHMT2 EZH1 EZH2 KMT2A KMT2B KMT2C KMT2D KMT2E NSD1 PRDM16 PRDM2 SETD1A SETD1B SETD2 SETD7 SETDB1 SMYD3 SUV39H2
Column: 13024_2021_468_MOESM3_ESM.docx-4-PKMT

Paper: PMC8254302
